Source: Rummagene, which extracts columns of genes from supplementary tables. Genes are given as human symbols even where the study used another organism, and not in the table's order.

Genes (35): RTN4R NAP1L2 GSTA4 HES6 SERPINA4 ITIH5 PHLDA2 ZNF540 GSTM5 SPX TCEAL5 MAPRE3 SMARCD3 TNFRSF10A LCN10 TMOD1 CBX7 PHF21B GSTM2 GPRC5A AMN LURAP1 SERP2 PBXIP1 RNLS MAMDC2 LCN6 NOCT FGF14 FAXDC2 P2RY14 CGNL1 GRIN2D ZNF662 FBXL16
Column: cbm-22-10-1210-s001.pdf-8-SYNGR1

Genes (16): XIRP1 AJUBA SLC16A3 GAS1 CCL8 MYOF NOTCH3 ARSI KNDC1 TBATA PHLDA3 HES4 INSYN2B TMEM158 ELFN1 IER5
Column: cbm-22-10-1210-s001.pdf-8-SIGNALING

Paper: PMC12533754
